Paper: PMC3873887
Gene lists read by software from the paper's tables and supplementary files (Rummagene). Names were converted to human gene symbols, whatever the organism studied; row order is not kept.

Column: supp_E13-09-0558v1_CombinedSupMats.pdf-4-Genes
Caption: Supplemental Materials
Genes (19): SOCS2, PTPRF, DLST, CHMP4B, EMD, CYP2U1, EIF4G3, LMNB1, PFKFB3, CFI, GPR157, ADARB2, SH3PXD2A, SSH1, STARD4, CDC40, KATNAL1, PSEN1, FBXO34

Column: supp_E13-09-0558v1_CombinedSupMats.pdf-5-OVC10-2
Caption: Supplemental Materials
Genes (8): SP5, TINAGL1, PCSK1N, EMILIN3, KLHL5, FRMD4A, MATN4, LGR6

Column: supp_E13-09-0558v1_CombinedSupMats.pdf-6-Antigen
Caption: Supplemental Materials
Genes (10): HNRNPH3, PSPC1, RBM14, SFPQ, ADARB2, FUS, PML, DAZAP1, HNRNPK, NONO

Column: supp_E13-09-0558v1_CombinedSupMats.pdf-8-Unnamed_0
Caption: Supplemental Materials
Genes (15): SRSF10, PSPC1, TARDBP, SFPQ, TAF15, RBM14, ZNF335, RBM12, UBAP2L, NONO, RUNX3, RBMX, ZC3H6, CPSF6, SS18L1

Column: 169.pdf-1-Unnamed_1
Genes (7): FUS, HNRNPH3, SFPQ, HNRNPK, RBM14, DAZAP1, NONO

Column: 169.pdf-2-NONO
Genes (6): RBM14, DAZAP1, HNRNPH3, SFPQ, HNRNPK, FUS
